Gene lists read by software from the paper's tables and supplementary files (Rummagene). Names were converted to human gene symbols, whatever the organism studied; row order is not kept.

Genes (6): NOTCH1, FLT3, NRAS, CD19, KIT, OCA2
Column: 41598_2020_Article_57414.nxml--Factors

Paper: PMC6971028
